Paper: PMC6850037
Gene lists read by software from the paper's tables and supplementary files (Rummagene). Names were converted to human gene symbols, whatever the organism studied; row order is not kept.

Column: GBB-18-na-s001.docx-1-protein
Caption: for IHC and western blot (WB) analysis are listed in the Supplementary Material (Table **S1**)  Table S1 Antibodies for IHC and WB analysis. Table S2 Primer pairs for qPCR. Figure S1 Behavior testing paradigms. Figure S2 Semiquantitative PCR on mouse brain cDNA. Figure S3 Expression patterns of HCN1, HCN4 and synaptic marker proteins. Figure S4 Specificity of HCN4 knockdown by shHcn4 in dorsal hippocampus. Figure S5 Tissue health of dorsal hippocampal tissue after treatment with rAAV‐shHcn4 at 3 wpi. Figure S6 Locomotor activity and rearing behavior of shHcn4‐treated and control mice (without outlier exclusion). Figure S7 Effect of HCN4 knockdown on anxiety‐like behavior without outlier exclusion. Figure S8 SOR analysis. Figure S9 FC, fear extinction and remote fear memory  Click here for additional data file
Genes (5): HCN4 HCN3 HCN1 HCN2 GAPDH
